Paper: PMC10888195
Gene lists read by software from the paper's tables and supplementary files (Rummagene). Names were converted to human gene symbols, whatever the organism studied; row order is not kept.

Column: genes-15-00153.nxml-Table_1-Genes
Genes (5): NEIL3 NEIL2 MUTYH OGG1 NEIL1
